Paper: PMC5721653
Source: Rummagene, which extracts columns of genes from supplementary tables. Genes are given as human symbols even where the study used another organism, and not in the table's order.

Column: 12991_2017_Article_168.nxml--Unnamed_0; 12991_2017_168_MOESM2_ESM.docx-0-S1_Nine_criteria_of_DSM-5_IGD; 12991_2017_168_MOESM2_ESM.docx-1-S2_Allele_and_Genotype_frequency_of_the_Taq1A_ANKK1_genotype_in_whole_sample; 12991_2017_168_MOESM2_ESM.docx-2-S3_Allele_and_Genotype_frequency_of_the_C957T_DRD2_genotype_in_whole_sample; 12991_2017_168_MOESM2_ESM.docx-3-S4_Allele_and_Genotype_frequency_of_the_-141C_DRD2_genotype_in_whole_sample
Caption: each genotype with symptoms of IGD was not evident in whole sample (Additional file **2**)  Additional file 2. Genotype and allele frequency for each criteria of DSM-5 IGD
Genes (6): BAG6, C6orf47, CLIC1, GPANK1, MSH5, PRB3
